Paper: PMC13637254
Gene lists read by software from the paper's tables and supplementary files (Rummagene). Names were converted to human gene symbols, whatever the organism studied; row order is not kept.

Column: v1.xml-Table_1-Symbol
Genes (10): A2M ALB AMBP APOA2 FGA FGG HP HRG SERPINA1 SERPINC1
